Paper: PMC10740166
Gene lists read by software from the paper's tables and supplementary files (Rummagene). Names were converted to human gene symbols, whatever the organism studied; row order is not kept.

Column: Table_2.xlsx-1273SRGs-Table_S2_Results_of_Continuous_Cox_Analysis_and_Grouped_Cox_Analysis_for_1273_SRGs_in_TCGA
Caption: Click here for additional data file
Genes (1258): AACS AAR2 ABCC3 ABHD5 ABT1 ACACA ACADM ACKR4 ACOT1 ACOT13 ACSM3 ACSS2 ACTR3 ACYP1 ADAM8 ADAMTS15 ADCK2 ADCY9 ADGRF1 ADORA3 ADRM1 AGAP1 AGBL3 AGFG1 AHDC1 AHNAK AHRR AIDA AKAP11 AKAP12 AKAP17A AKAP19 ALDH5A1 ALG8 ALPL ALYREF AMACR AMBRA1 AMMECR1 AMZ2 ANAPC11 ANAPC13 ANAPC15 ANGPTL4 ANKRD13A ANKRD27 ANKRD33B ANKRD39 ANKS6 ANKZF1 ANO6 ANO9 ANXA2 ANXA3 ANXA4 AP1S2 AP2A1 AP4E1 APC APEX1 APEX2 APMAP APOA1 APOL4 APPL2 APTX AQP11 ARF5 ARHGAP19 ARHGAP23 ARHGAP35 ARHGAP6 ARHGEF10L ARHGEF2 ARHGEF26 ARID1B ARL10 ARL6IP6 ARPC4 ARRDC2 ASAP3 ASB1 ASB8 ASPSCR1 ATG2A ATP11A ATP1A1 ATP1A3 ATP1B2 ATP5ME ATP5PF ATP6V1F ATRAID ATRN B4GALT5 BAG2 BAHD1 BAIAP2L1 BATF2 BCAR1 BCAS2 BCAT1 BCL2L14 BCL7A BCL7C BEND3 BFSP1 BIRC5 BLCAP BLM BLOC1S1 BTG3 BTRC C17orf58 C17orf67 C18orf21 C18orf32 C1QBP C1orf115 C1orf74 C6orf62 C8orf33 CA5B CAAP1 CACNA1C CACNA2D4 CACNB1 CACYBP CADPS2 CALR CASP2 CASP3 CASP6 CASP8 CASP8AP2 CBX3 CBX7 CBX8 CCAR1 CCDC159 CCDC167 CCDC34 CCDC80 CCL8 CCNB1 CCR1 CCT6B CD200 CD27 CD274 CD38 CD79A CD96 CDC14B CDCA7L CDK14 CDK16 CDK19 CDK2AP2 CDK4 CDK6 CDKL5 CDRT4 CEBPG CEL CELSR1 CENPQ CEP120 CEP192 CERK CERS1 CFAP36 CFI CHAC2 CHAF1B CHDH CHIC2 CHMP1B CHMP5 CHRAC1 CHST15 CHST2 CIMAP3 CIMIP2B CIRSR CITED2 CIZ1 CKAP4 CKLF CKS2 CLDN4 CLDN6 CLEC5A CLIP2 CLTA CLTCL1 CLUH CMBL CMC2 CMTM4 CNNM4 CNPPD1 CNPY2 COA3 COA4 COA5 COG3 COL16A1 COMMD4 COX18 COX7A2 CPLX1 CRCP CREM CRIP1 CRYAB CSF3R CSPG5 CSTF2 CTIF CTPS2 CTSD CTSS CUX1 CWC15 CWC22 CX3CR1 CXCL10 CXCL11 CXCL9 CXCR4 CYB561D1 CYB5R2 CYBRD1 DAGLB DAP DAPK1 DAXX DCAF12 DCLRE1C DCUN1D4 DCUN1D5 DDX1 DEK DEMA1 DENND1A DENND2D DENND6A DERL2 DGAT2 DGKD DHFR DHRS4L2 DHTKD1 DIAPH2 DLG5 DLX5 DNAJA1 DNAJB13 DNAJB5 DNAJB6 DNAJC5 DNALI1 DNM3 DNPH1 DOC2B DOCK9 DONSON DPH6 DPP7 DPY30 DRG1 DSCC1 DTWD2 DTX2 DTX4 DUS1L DUSP12 DVL1 DXO DYDC2 DYNC1LI1 DYNC1LI2 EBPL ECE1 ECI2 EDC3 EEF1E1 EEF2 EFNA5 EGFL6 EGFL8 EHD2 EID3 EIF1AX EIF2AK2 EIF2S3 EIF3L EIF3M EIF4E3 EIF4EBP1 EIF5B ELF3 EMC4 EMC9 EML2 EMP1 ENOSF1 ENSA EPB41L1 EPB41L2 EPHA2 EPHA4 EPM2AIP1 EPS8 ERBB2 ERVMER34-1 ESCO1 ETV7 EXOC6B EXOSC3 EXOSC4 EZH1 FADD FAM120B FAM181A FAM222A FAM8A1 FAN1 FANCG FANCI FANCL FBXL18 FBXL20 FBXO16 FBXO17 FBXO21 FBXO24 FBXO27 FBXO31 FBXO6 FBXO9 FCGBP FCRLB FEN1 FGFR1 FILIP1 FITM2 FJX1 FKBP11 FKBPL FLNB FLOT1 FOS FOSL2 FOXJ1 FOXJ2 FOXK1 FOXO1 FOXP3 FOXRED2 FRK FRMD8 FUS FXYD5 FZD3 FZD5 GALNT10 GALNT15 GALNT6 GAPVD1 GARNL3 GAS1 GATM GBF1 GBGT1 GBP1 GBP2 GBP4 GBP5 GCC1 GCH1 GDAP2 GDF9 GDPGP1 GEMIN6 GFPT2 GGCT GGT1 GGT7 GINS2 GIT2 GJB1 GLIS2 GLO1 GLRX2 GLRX5 GLS2 GLUD1 GMNN GMPR GNAI3 GNAS GNG5 GNL2 GNPTAB GPAT2 GPATCH2 GPATCH8 GPC3 GPR27 GPR37 GPS1 GPT2 GRAMD4 GRB7 GRIP1 GRWD1 GSKIP GSTK1 GSTP1 GSTZ1 GTF2H2 GTF2H4 GXYLT1 HAUS1 HBP1 HBS1L HCFC2 HDAC10 HDAC5 HDGF HEATR5B HECTD4 HERC1 HES2 HESX1 HEY2 HGH1 HIBCH HIF1AN HINT2 HLA-A HLA-B HLA-DOB HLA-F HMBS HMCN2 HMGB3 HMGN5 HNRNPA2B1 HPDL HPS1 HR HSBP1 HSD11B2 HSPA1L HSPB7 HSPD1 HSPE1 HSPG2 HTT HYI IAH1 ICAM5 IDO1 IER5L IFI27 IFI27L1 IFI30 IFI35 IFI6 IFT57 IFT74 IGF2 IGF2R IGFLR1 IL18BP IL1B IL27RA IL32 IL7R ILDR2 IMMP1L INTS1 INTS12 IPO11 IRAK1 IRS2 ISG20 ITGA10 ITPKC ITSN1 JADE2 JAK1 JUNB KCNE3 KCNJ10 KCNMB3 KCNMB4 KCNT1 KCTD11 KDM2A KDM5B KIF22 KIF26B KIFC3 KIZ KLHL14 KLHL36 KPNA3 KRT7 LAG3 LAMB2 LAMC1 LAMTOR5 LANCL2 LAP3 LAYN LBHD1 LDHA LILRA2 LIMD2 LIPG LIPT2 LMNA LMO4 LNX2 LOXL4 LPAR2 LPAR3 LPAR5 LPCAT3 LPIN3 LRFN1 LRIF1 LRP1 LRRC17 LRRC3 LRRC45 LSM2 LSR LTV1 LUZP1 LYG1 LYNX1 LYPD1 LYPD6 LYPD6B LYRM2 LYVE1 LYZ MACROD2 MAFF MAGED2 MAGEF1 MAGI3 MAGIX MAGOHB MAL2 MAN1A2 MANF MAP3K4 MAP3K8 MAP4 MARVELD1 MATK MATN2 MBNL3 MBOAT7 MCM3 MCOLN2 MCUR1 MDK MEA1 MED1 MED19 MED20 MED31 MEF2D MEGF8 MEI1 METTL8 METTL9 MEX3A MFAP3 MFAP4 MFSD12 MGA MICB MICU2 MINK1 MITD1 MNS1 MORF4L1 MORF4L2 MPC2 MPHOSPH6 MRPL13 MRPL14 MRPL16 MRPL17 MRPL2 MRPL20 MRPL30 MRPL32 MRPL34 MRPL46 MRPL48 MRPL55 MRPL9 MRPS11 MRPS15 MRPS24 MRPS26 MRPS31 MRPS33 MRPS34 MRPS6 MRS2 MSH6 MSRB1 MTA1 MTA2 MTCL2 MTERF4 MTF2 MTMR6 MTO1 MTX1 MUC4 MUL1 MVK MYCN MYL6 MYO18A MZB1 MZT2A MZT2B N4BP3 NAA38 NADK NANP NAPG NARS2 NATD1 NBPF10 NBR1 NCAPG2 NCKAP5L NCOR2 NCS1 NDRG3 NDST1 NDUFB1 NDUFB10 NDUFB4 NDUFB6 NDUFS3 NDUFS5 NDUFV2 NFX1 NFYC NGFR NGRN NHP2 NIN NKD1 NME1 NMI NOP58 NOTCH2 NOVA2 NPAS3 NPC1 NR1D1 NR2C2AP NR2F6 NR6A1 NRG4 NRM NRSN2 NT5C3A NTHL1 NTN5 NUAK1 NUCB2 NUMB NUMBL NUP98 NXT2 OAS2 OASL OAZ3 OCIAD1 OCIAD2 OCRL ORC6 ORMDL1 OTUB2 P4HB PABPC1 PABPC3 PABPN1 PACSIN3 PAFAH1B2 PAICS PAIP1 PAK1IP1 PAK4 PALD1 PANO1 PARD6G PARP2 PBK PBX2 PC PCBP2 PCDHB12 PCDHB13 PCDHB5 PDE2A PDE4A PDE7B PDIA4 PDIA6 PDS5B PDZD11 PDZD7 PEAK1 PET100 PEX3 PEX5 PFDN6 PFKL PFN1 PFN4 PGAP3 PGBD1 PGP PGRMC1 PHGDH PHIP PHKG2 PHTF1 PI3 PIANP PIAS2 PIEZO1 PIGA PIGS PIM3 PIN4 PIP5K1C PIR PITPNM3 PJA2 PKD1 PKN1 PLB1 PLCH1 PLD2 PLEK2 PLEKHA3 PLGRKT PLK2 PLOD2 PLSCR1 PLXNA1 PLXNB2 PMS1 PMVK PNRC1 PODN PODNL1 POLD2 POLD3 POLDIP3 POLR1A POLR2D POLR2G POLR2H PPAN PPARA PPFIA1 PPIB PPIG PPIL1 PPIL3 PPIP5K1 PPL PPM1G PPP1CB PPP1R13L PPP1R37 PPP1R3C PPP3CA PPP4R2 PPP6R1 PRAME PRDX6 PRELID1 PREX2 PRIM1 PRIM2 PRKRA PROB1 PRPF31 PRPF39 PRR12 PRR5 PRSS16 PSMA3 PSMA4 PSMA5 PSMB5 PSMB6 PSMD12 PSME1 PSME2 PSMG1 PSMG2 PSMG4 PSPC1 PTCH1 PTGES3 PTPMT1 PTPN1 PTPN2 PTPRD PTPRM PTRH2 PUM2 PURB PUS7L PXDN PXN PYGB QSOX1 QSOX2 RAB11FIP1 RAB11FIP5 RAB12 RAB23 RAB24 RAB33B RAB5C RAD51D RAI1 RALGAPA2 RALGAPB RALGPS1 RAN RANBP1 RANBP9 RAP2B RAPGEF3 RAPGEF6 RARA RARS2 RASAL1 RASSF8 RBBP7 RBM34 RBM38 RBMX RBMXL1 RBX1 RDH13 RDH14 RELB REM2 REPS1 REPS2 RHNO1 RHOJ RIN2 RIPK4 RLF RNASEL RNF216 RNF32 RNF5 RNF6 RNF8 RNGTT RNMT RNPEPL1 RPL22L1 RPL26L1 RPL39L RPRD1B RPS6KA1 RPS6KA2 RRAGD RRP36 RSAD2 RUNX1 RXRA S100A2 SACK1G SAMD13 SAMD4B SAMD9L SARM1 SASH1 SAYSD1 SBF1 SBNO2 SCAF11 SCAND1 SCN4B SCNM1 SCNN1A SCRN1 SDC4 SDF2L1 SDHAF4 SEC22B SEC61G SELENOT SELL SERPINB1 SERPINB9 SFRP1 SH3KBP1 SH3PXD2A SHISA5 SHKBP1 SHPRH SHQ1 SIGMAR1 SIK2 SIKE1 SIPA1L3 SIRT2 SKP2 SLAIN1 SLC11A1 SLC12A9 SLC16A14 SLC1A4 SLC25A10 SLC25A14 SLC25A30 SLC25A46 SLC27A3 SLC30A7 SLC38A10 SLC4A11 SLC51A SLC9A1 SLC9A6 SLCO2A1 SLPI SMAD2 SMAD9 SMC6 SMIM10 SMIM10L1 SMU1 SMUG1 SNCA SNED1 SNRPA1 SNRPC SNRPD1 SNRPE SNRPG SNX14 SOBP SOCS5 SOX18 SPAG8 SPATA1 SPATA17 SPATA31H1 SPATS2 SPC24 SPCS2 SPEG SPEN SPIDR SPNS2 SPOCK2 SPRED3 SPRYD4 SPRYD7 SPTAN1 SREBF1 SREBF2 SRGAP3 SRP14 SRP72 SRP9 SRPK1 SRSF3 SSBP1 SSH3 SSR4 ST3GAL1 ST7L STARD13 STARD5 STAT1 STAT4 STEAP3 STMN1 STRN4 STX18 STX1A STXBP6 SUFU SUGT1 SULT1A2 SUMO1 SUPT3H SUPT4H1 SUPT5H SUSD2 SVIL SWSAP1 SYAP1 SYDE1 SYNCRIP SYNGAP1 TAB2 TACSTD2 TAF11 TAF13 TAF1B TAF3 TAF9B TAP1 TARBP1 TBC1D13 TBC1D2 TBC1D20 TBC1D22A TBC1D5 TBC1D7 TCAF1 TCAIM TCEAL8 TCF20 TCP11L2 TCTN3 TDP2 TEAD1 TEC TEF TEKT2 TEP1 TESK1 TET1 TEX261 TFAM TFCP2L1 TFEB TGIF1 TGM1 TGOLN2 THOC1 TIAM2 TIMM10 TIMM44 TIMM8B TIPIN TK1 TLCD1 TLE2 TLR5 TM2D3 TM9SF2 TM9SF3 TMBIM1 TMC4 TMCO1 TMEM106C TMEM107 TMEM126B TMEM127 TMEM141 TMEM14B TMEM181 TMEM223 TMEM234 TMEM238 TMEM254 TMEM258 TMEM44 TMEM53 TMEM67 TMEM68 TMEM91 TMEM9B TMOD2 TNFAIP1 TNFRSF4 TNFSF13B TOM1L2 TOMM5 TOMM6 TP53BP1 TP53BP2 TPCN2 TPGS2 TPM3 TPMT TPRKB TRA2B TRABD TRAF3IP2 TRAF7 TRAPPC10 TRAPPC2 TRAPPC5 TREM1 TRIM13 TRIM27 TRIM4 TRIP13 TRMT112 TRPM2 TRPV4 TSC22D1 TSC22D4 TSLIG3C TSPAN3 TSPAN7 TSPAN9 TSPYL4 TSTD2 TTC32 TTC7A TUBA1C TUBB TUBG2 TXK TXLNA TXNDC17 TXNIP TXNL1 TXNL4A TYW1 UBA3 UBAP2 UBD UBE2J1 UBE2L6 UBE2Q2 UBE2R2 UBE2T UBL5 UBP1 UBR2 UBTD1 UCHL5 UNC5B UQCC3 URI1 USF1 USP14 USP18 USP35 USP47 USP51 UST UTP14C UTP20 UXS1 VAPA VCF1 VEGFB VGLL4 VNN1 VPS13D VSTM2L VWA8 WARS2 WASF2 WDR1 WDR24 WDR4 WDR73 WDR77 WIPF3 WNK1 WNK3 WNT5B WTAP XAF1 XBP1 XPC XPO4 XRCC2 YARS2 YBX1 YES1 ZBED11 ZBTB14 ZBTB35 ZBTB4 ZBTB40 ZBTB42 ZBTB44 ZBTB7A ZC3H15 ZCCHC17 ZDHHC20 ZDHHC9 ZER1 ZFP36 ZFYVE28 ZHX2 ZHX3 ZMYM5 ZNF101 ZNF135 ZNF148 ZNF253 ZNF256 ZNF257 ZNF316 ZNF32 ZNF354A ZNF41 ZNF426 ZNF429 ZNF43 ZNF443 ZNF451 ZNF454 ZNF486 ZNF487 ZNF493 ZNF561 ZNF562 ZNF641 ZNF708 ZNF713 ZNF714 ZNF726 ZNF738 ZNF79 ZNF81 ZNF814 ZNF839 ZNF846 ZNF85 ZNF865 ZNF880 ZNF93 ZRSR2 ZSCAN16 ZSCAN29 ZSWIM4 ZWINT

Column: Table_2.xlsx-1481SRGs-Table_S2_Results_of_Continuous_Cox_Analysis_and_Grouped_Cox_Analysis_for_1481_SRGs_in_GEO
Caption: Click here for additional data file
Genes (1465): AADAC ABCA6 ABCA7 ABCB1 ABCB7 ABCB8 ABCC10 ABCF3 ABCG2 ABHD5 ABHD8 ABT1 ACAA1 ACAD10 ACAP1 ACKR1 ACO1 ACOT13 ACP5 ACSBG2 ACSL1 ACTR3B ADAM8 ADAMTS3 ADAMTSL3 ADCY2 ADH1B ADO ADRA2A ADRB2 AGBL3 AGER AGGF1 AGT AGTR1 AHCY AHI1 AHSG AKAP11 AKAP8 AKIRIN1 AKR1A1 AKR1B1 AKR1B10 AKR1C1 AKT3 ALB ALCAM ALDH1A1 ALDH3B1 ALDH3B2 ALG8 ALKBH1 ALKBH4 ALOX12B AMPD2 AMZ2 ANAPC2 ANAPC5 ANGPTL2 ANGPTL4 ANKLE2 ANKRD12 ANKZF1 ANXA13 ANXA6 AP1AR AP1G1 AP1M2 AP3B1 AP3B2 AP3S1 AP5M1 APBB2 APC APC2 APEX2 APH1B APOBEC3F APOD APOH APOL2 AQP5 ARB2A ARF5 ARFGEF1 ARHGAP28 ARHGAP45 ARHGAP5 ARID5B ARL15 ARL2BP ARMC6 ARMCX6 ARSD ASAH1 ASAP3 ASH1L ASIC2 ASPSCR1 ASRGL1 ASS1 ATF7IP2 ATG12 ATG2A ATG2B ATG4B ATP13A1 ATP1A1 ATP1B2 ATP1B4 ATP5ME ATP6V0A1 ATP6V0E2 ATP6V1G2 ATP8B4 ATR AUNIP AUP1 AURKAIP1 AVPI1 AZGP1 AZI2 AZIN1 AZU1 B3GAT3 B4GALT4 B9D1 BABAM1 BACE2 BACH2 BAG2 BAK1 BAMBI BANP BATF BAZ2A BBOX1 BBS9 BCAP31 BCAT2 BCCIP BCL11B BCL2 BCL7A BDNF BEAN1 BEX1 BICC1 BLMH BMP4 BMP5 BMP6 BMX BNC2 BNIP3L BOLA1 BPNT1 BRD9 BRF1 BTN1A1 BTN2A2 BTN3A2 BTRC BUD31 BYSL C19orf53 C2 C2CD3 C2CD5 C2orf68 C6orf120 C7 CA14 CACNA1B CACNB3 CACNG1 CALCRL CALR CAMK1G CAND2 CAPN1 CAPN15 CARD14 CASQ2 CATSPERH CAV1 CBLB CBR1 CBS CC2D1A CCDC22 CCDC68 CCDC69 CCHCR1 CCKBR CCL16 CCL21 CCND3 CCNH CCNL1 CCNL2 CCPG1 CCS CCSER2 CCT2 CCT5 CD1E CD320 CD38 CD40LG CD80 CDCP1 CDH11 CDH13 CDH5 CDK13 CDK14 CDK18 CDK19 CDKN1B CDKN1C CDKN2B CDT1 CEACAM7 CEBPD CELF2 CENPM CEP131 CEP41 CETN3 CFB CFL1 CHD1 CHI3L1 CHMP1A CHPF2 CHRM3 CHRM5 CHRNB1 CHST1 CHST15 CHST3 CHST4 CHST7 CHTOP CIB1 CILP CKS2 CLCA1 CLCN2 CLCN3 CLDN10 CLK4 CLN6 CLN8 CLPB CLSTN2 CLTC CMC4 CMTM6 CMTR1 CNDP2 CNNM4 CNOT4 CNPY2 CNPY3 CNPY4 CNTLN CNTRL COA4 COG7 COL14A1 COL17A1 COL21A1 COL4A1 COL4A5 COL7A1 COLGALT1 COPE COPG1 COPS5 COPZ2 COQ2 CORO2A CORO2B COX5B CPA3 CPE CPED1 CPNE1 CPNE7 CREB3L1 CREBBP CRISP3 CRLF1 CRTAP CRYBB2 CRYL1 CSNK2B CST3 CST8 CTAGE1 CTRL CTSO CUL9 CWF19L1 CX3CR1 CXCL3 CYB5R1 CYLD CYP2W1 CYP4B1 CYP4F8 DACT1 DAG1 DAP3 DAXX DCAF11 DCAF7 DCHS1 DCLRE1C DCN DCP2 DCPS DDA1 DDAH2 DDX11 DDX19A DDX39A DDX41 DDX49 DDX52 DDX6 DEFB1 DENND2D DERL1 DGAT1 DGKH DHCR24 DHCR7 DHPS DHRS7 DHX16 DIAPH2 DIRAS2 DIRAS3 DIS3 DKK1 DLC1 DLK1 DNAJB14 DNAJB4 DNAJC12 DNAJC16 DNASE2 DNM3 DNMBP DNPEP DNTTIP2 DOCK1 DOK1 DOK5 DPAGT1 DPH2 DPYSL2 DPYSL4 DRAP1 DRD5 DSC3 DSG3 DSPP DUSP14 DVL3 DXO DYNC1I1 E2F2 E2F4 EBAG9 ECHDC2 ECHS1 ECM2 EDEM1 EDNRA EDNRB EEF1D EEF2 EFEMP1 EFHD1 EFHD2 EHBP1L1 EHF EID1 EIF1AY EIF2B5 EIF3H EIF4A3 EIF4G2 EIF6 ELF1 ELF2 EMC6 EMCN ENAH ENDOG ENDOU ENOX1 ENPP1 ENY2 EPB41L3 EPCIP EPHA1 EPN3 EPS8 EPS8L1 ERCC8 ERG ESR2 ESRRA ETV7 EVI5 EVPL EXD2 EXOSC4 EXOSC7 EYA2 EYA4 F13A1 F8 FAAH FABP3 FADD FADS3 FAM110B FAM111A FAM124B FAM149A FAM169A FAM174B FAM193B FAM32A FAM3A FAM50A FAM90A1 FAN1 FANCA FARSA FASTK FAT4 FBN2 FBXL6 FBXL8 FBXO17 FBXO38 FCHO1 FDPS FES FEZ1 FGD1 FGF7 FGF8 FHOD3 FILIP1L FIP1L1 FJX1 FKBP2 FLI1 FLII FLOT1 FLRT1 FLT1 FNBP4 FNDC3A FOLR1 FOXF1 FOXO4 FOXRED2 FRY FRYL FUT5 FUT7 FXYD1 FYN G6PC3 GABARAPL1 GABRA3 GADD45GIP1 GAK GALNT12 GALR1 GAS7 GATM GCC2 GCDH GDAP1 GDI2 GFM1 GFPT2 GH2 GHR GINS2 GIPC2 GJB1 GLE1 GLI3 GLIPR1 GLT8D2 GMIP GMNN GMPPA GMPR GMPS GNA14 GNAI2 GNG10 GNG11 GNG4 GP5 GPA33 GPAA1 GPBP1L1 GPKOW GPM6A GPM6B GPR135 GPR19 GPR39 GPR4 GPRASP1 GPRC5B GPS1 GREB1L GRHPR GRIK3 GRINA GRK5 GRPEL1 GRSF1 GSDMD GSTA1 GSTK1 GSTM3 GSTM5 GTF2A1 GTF2F1 GTF2H4 GTF3C4 GTPBP2 GTPBP6 GUCY2D GUF1 GULP1 GYG2 GYPC GZMH HACL2 HCN2 HCRTR2 HDHD3 HEMK2 HEPH HEXA HIPK1 HK1 HLA-DMB HLF HLTF HMGB3 HOOK2 HOXA1 HOXA2 HOXA5 HOXC11 HOXC6 HOXD1 HPCAL4 HPN HPS4 HRG HS3ST3A1 HSD17B2 HSD17B6 HSD17B8 HSF1 HSPA4 HSPA9 HSPB6 HSPB7 HSPE1 HTATIP2 HTATSF1 HTR2B HTR7 HTRA2 ICAM3 ID2 ID4 IDUA IER2 IFI27 IFIT3 IFNA1 IFT140 IFT22 IFT52 IGF2BP3 IGFBP3 IGFBP5 IGLL1 IHH IKBKB IL1R1 IL21 IL6ST IMP4 ING1 INPP5A INSL3 IP6K2 IPO13 IQCC IQGAP2 IRAK1 IRF7 ISCA1 ISL1 ISOC2 ISYNA1 ITGA10 ITGA2B ITGA8 ITGB4 ITK ITM2A ITM2B ITPKA ITPR3 JAKMIP2 JAM2 JMJD1C KALRN KCNA5 KCNJ2 KCNMB1 KCTD17 KEAP1 KIAA1614 KIF1C KIF22 KIF3C KIF5A KIN KIR3DL3 KIT KIZ KLF7 KLF9 KLHL36 KLHL4 KLK11 KLK7 KLKB1 KRI1 KRT10 KRT14 KRT16 KRT23 KRT5 KXD1 LAGE3 LAMTOR3 LAPTM4B LARP6 LBP LDB2 LECT2 LETM1 LHPP LHX3 LHX6 LILRA5 LIMA1 LIME1 LIN7A LLGL2 LMO4 LMOD1 LPAR2 LPAR3 LPL LRFN4 LRIG1 LRP10 LRP2 LRP6 LRPAP1 LRRC14 LRRC17 LRRC23 LRRC49 LRRC61 LRRC8D LRRFIP2 LRRK1 LSM4 LTB4R2 LTBP1 LTBP3 LTK LUZP1 LY6E LY6G5C LY75 LY86 LY96 LYPD1 LYVE1 MAFG MAGEA12 MAGED1 MAGEF1 MAGEL2 MAGI2 MAK MAL MAN1A1 MAN2A1 MAN2B1 MAOA MAP1A MAP3K11 MAP3K5 MAP4K1 MAP7D3 MAPK10 MAPKAPK2 MAPKAPK3 MAPRE2 MARK1 MAS1 MAST3 MAT2A MATK MBNL2 MC5R MCC MCM3 MCM5 MCTP1 MED8 MED9 MEGF9 MEOX2 MFAP4 MIA MICAL3 MID2 MKKS MKRN1 MLLT1 MLLT11 MMP14 MMP19 MMP3 MMP9 MN1 MOGS MORN1 MOSPD3 MPG MPP2 MPP3 MPPED2 MPZ MPZL1 MRAS MRPL11 MRPL16 MRPL19 MRPL34 MRPL4 MRPL49 MRPL58 MRPS11 MRPS18B MRPS35 MRPS7 MRTO4 MS4A5 MSLN MSRA MSX2 MTCH1 MTIF2 MTMR1 MTMR9 MTSS1 MTX2 MUC1 MUC16 MUC5AC MUS81 MUTYH MYH11 MYL12B MYO1B NAA10 NAA35 NADSYN1 NAGLU NAP1L1 NAP1L3 NARF NAT9 NAV3 NBEAL2 NCAM2 NCAPG NCAPG2 NCOR1 NDUFA13 NDUFB7 NDUFS6 NDUFS7 NDUFV1 NECAP2 NEDD4 NEDD4L NEK1 NETO2 NEU1 NFIB NFKB2 NFKBIE NFX1 NFYB NGLY1 NID1 NIT2 NLGN4X NLK NLRX1 NMBR NME1 NMI NOL11 NOL9 NOP14 NOTCH4 NOVA1 NPAP1 NPEPPS NPRL2 NPY1R NR1H4 NR2F1 NR2F2 NR3C2 NR4A3 NSA2 NT5E NTRK1 NUDT7 NUFIP1 NUP107 NUP62 NUP85 OAS1 OCA2 OCEL1 ODF2 OFD1 OGN OLFML1 OLFML2A OLFML3 OPLAH OR1A2 OR1D2 OR2J3 ORC4 OSR2 OTUB2 OVOL2 OXLD1 OXTR P2RY6 P4HTM PACSIN3 PADI2 PAICS PALLD PALMD PAM16 PAMR1 PANK4 PAOX PAQR4 PARP12 PARP6 PASK PATJ PBX3 PCBD1 PCCB PCDH1 PCDH17 PCDHA10 PCK2 PCYT1A PCYT2 PDCD6 PDE10A PDE4A PDE4D PDE8B PDGFA PDGFD PDGFRA PDHA1 PDK4 PDS5B PENK PES1 PEX26 PGAP1 PGS1 PHACTR2 PHKA2 PHKG1 PHKG2 PID1 PIEZO2 PIGH PIK3C3 PIK3R1 PIN1 PIN4 PITPNB PITPNM1 PJA2 PKP3 PLA1A PLA2G2A PLCB3 PLCB4 PLCH1 PLCL1 PLEK2 PLIN1 PLS3 PMPCA PMVK PNMA2 PNMA3 PNPLA2 PNPO PODXL2 POGK POLD1 POLD4 POLE2 POLH POLR1C POLR2B POLR2F POLR2H POLR3D POMGNT1 POPDC3 POU4F3 PPCDC PPFIBP1 PPM1H PPP1CA PPP1R14B PPP1R1A PPP1R3C PPP2R5D PPP2R5E PRICKLE3 PRKACB PRKAR2B PRKCG PRKD1 PROCR PRPH2 PRR13 PRRG2 PRRX1 PSD3 PSD4 PSMA5 PSMB10 PSMB5 PSMB8 PSMB9 PSMC4 PSME1 PSRC1 PTBP1 PTCD2 PTDSS1 PTGS1 PTH PTHLH PTK2 PTP4A3 PTPN1 PTPN13 PTPN6 PTPRH PTPRN PUF60 PUS7 QDPR QTGAL QTRT1 RAB17 RAB22A RAB23 RAB3B RABGAP1L RAD21L1 RAD23A RAI1 RAI2 RALYL RAMP2 RANBP2 RAPGEF3 RARB RARG RARRES1 RASA3 RASGRP3 RASL11B RASL12 RASSF7 RB1 RBBP6 RBM10 RBM17 RBM28 RBM38 RBM47 RBMS3 RBP3 RBX1 RCAN2 RCC1 RDH11 REC8 RECQL4 RECQL5 REEP1 REL REPIN1 RFC5 RFNG RFXANK RFXAP RGS5 RHBDD3 RHBDF2 RHOBTB3 RIMBP2 RIN1 RING1 RIOK2 RMDN3 RNASEH2A RND1 RNF114 RNF115 RNF121 RNF167 RNF4 RNF8 RNPEP ROR1 RPIA RPL6 RPLP2 RPN1 RPS12 RPS16 RPS23 RPS27 RPS6KA5 RPS6KB2 RRAGB RRP7A RRP9 RTCA RXRA RXRB RYR3 S100A1 S100A13 S100A14 S100G S1PR1 SACK1E SACS SAFB SAFB2 SAMD14 SAMD4A SAT1 SCN3A SCNN1A SCPEP1 SCRG1 SCUBE2 SCUBE3 SCYL2 SDC2 SDF2L1 SDHA SEC11A SEC14L2 SEC14L4 SEC23IP SEMA3C SEMA3F SEMA4F SENP2 SERGEF SERINC2 SERPINA10 SERPINB7 SERPINF1 SETX SFI1 SFRP1 SFTPD SGCB SGCD SGSM3 SH2B3 SH2D3C SH3BGRL3 SH3TC2 SIGIRR SIGMAR1 SIL1 SIN3B SIPA1 SIRPB1 SIRT5 SLC12A1 SLC12A6 SLC12A9 SLC13A1 SLC16A2 SLC17A2 SLC17A4 SLC18A1 SLC19A2 SLC1A3 SLC1A4 SLC22A6 SLC25A1 SLC25A14 SLC25A46 SLC27A5 SLC29A2 SLC29A3 SLC2A3 SLC33A1 SLC35A2 SLC35C1 SLC35G2 SLC39A4 SLC41A3 SLC47A1 SLC50A1 SLC52A1 SLC52A2 SLC5A1 SLC67A1 SLC6A16 SLC75A1 SLC7A11 SLC7A2 SLC7A9 SLCO2A1 SLIRP SLIT3 SMAD5 SMAD6 SMAGP SMARCD3 SMG5 SMIM7 SNAI2 SNAP29 SNAPC1 SNCAIP SND1 SNED1 SNN SNPH SNRPA1 SNRPD3 SNX3 SOAT1 SOCS2 SOX3 SOX9 SPAG9 SPATA1 SPATA6L SPATA7 SPHK2 SPI1 SPINK2 SPN SPR SPRR1B SPRR2B SRC SRPK1 SRRT SSH3 SSTR5 SSX1 ST3GAL5 ST6GAL1 ST8SIA1 STAB2 STAT5B STOML1 STX10 STXBP2 SUGP2 SULT1A1 SULT1A2 SUPT7L SURF2 SUSD5 SV2A SVEP1 SYN2 SYNC SYNE1 SYNGR2 SYNJ1 SYNM SYT1 SYT5 TAB2 TACC3 TAF13 TAF1D TAGLN2 TAOK2 TAP1 TAPT1 TAS2R1 TAS2R14 TBC1D12 TBC1D13 TBC1D4 TBC1D8 TBCEL TBX3 TCAP TCEAL2 TCF20 TCF7L1 TCIRG1 TCTN2 TDP2 TDRD1 TDRD7 TEAD1 TECR TELO2 TERF2 TESK1 TESMIN TEX264 TFAM TFCP2L1 TFE3 TFPI TFPT TFRC TG TGFB1I1 TGFBR1 THAP10 THBD THEM6 THOC6 THOP1 THSD7A TIAL1 TICAM1 TIMM13 TIMP3 TLR4 TM4SF1 TM4SF20 TM4SF4 TMA7 TMCO6 TMED1 TMEM131 TMEM134 TMEM204 TMEM255A TMEM260 TMEM47 TMEM51 TMEM59 TNFAIP6 TNFRSF1A TNFSF4 TNRC6B TNS3 TOMM40 TOP3B TOX4 TP53AIP1 TPH1 TPP2 TPRA1 TPST1 TRABD TRAF2 TRAPPC2 TREM1 TRHDE TRHR TRIM14 TRIM17 TRIM24 TRIM33 TRIM68 TRMT1 TRMT2A TRMU TRPA1 TRPC4AP TRPM4 TRPV4 TSC22D1 TSC22D4 TSKU TSPAN32 TSPO TSPY1 TSPYL4 TST TTC4 TTLL4 TUBB4A TUBB6 TULP4 TUSC2 TUT1 TWF2 TXN2 TXNRD2 TYMP TYRO3 TYW1 TYW2 UBA1 UBE2K UBE2O UBL4A UBL5 UBQLN3 UCN UCP2 UIMC1 ULBP1 UNC45A UNC93B1 UNG UPF1 USE1 USP18 USP19 UTP20 UVRAG VAMP8 VANGL1 VCP VEGFA VLDLR VPREB1 VPS16 VPS28 VPS33B VPS35 VPS9D1 VRK3 VTCN1 WASF1 WASF2 WBP4 WDR3 WDR45 WDR46 WDR91 WFDC8 WNT2 WNT4 WRAP73 WWC1 WWOX XAB2 XDH XRCC3 XYLT1 YARS2 YEATS4 YIF1A YIPF2 YWHAZ ZBTB32 ZBTB48 ZC4H2 ZCCHC24 ZDHHC17 ZDHHC24 ZEB2 ZFHX2 ZFP37 ZFP69B ZIC3 ZNF106 ZNF124 ZNF142 ZNF180 ZNF200 ZNF205 ZNF236 ZNF264 ZNF286A ZNF365 ZNF440 ZNF446 ZNF451 ZNF467 ZNF506 ZNF516 ZNF571 ZNF696 ZNF747 ZNF750 ZNF76 ZNF783 ZNF787 ZNF8 ZNHIT2 ZSCAN16 ZSCAN2 ZSCAN5A ZXDC

Column: Table_5.xlsx-TCGA-Table_S5_Analysis_results_of_33_feature_genes_in_TCGA; Table_5.xlsx-GEO-Table_S5_Analysis_results_of_33_feature_genes_in_GEO
Caption: Click here for additional data file
Genes (33): ANGPTL4 ANKZF1 ARF5 BAG2 CALR CD38 CHST15 CNPY2 COA4 CX3CR1 DIAPH2 EPS8 GFPT2 GINS2 GMPR GPS1 HMGB3 HSPE1 KLHL36 MFAP4 MRPL34 NCAPG2 NME1 PDE4A PMVK PSME1 RAPGEF3 RXRA SNRPA1 TAP1 TCF20 TEAD1 TRAPPC2
